Paper: PMC2815021
Source: Rummagene, which extracts columns of genes from supplementary tables. Genes are given as human symbols even where the study used another organism, and not in the table's order.

Column: v1.xml-Table_I-Human_gene
Genes (8): SHH ZIC2 DISP1 GLI2 NODAL PTCH1 FOXH1 SIX3

Column: v1.xml-Table_I-Human_locus
Genes (6): SHH GLI2 SIX3 DISP1 TGIF1 ZIC2
